Paper: PMC10138557
Source: Rummagene, which extracts columns of genes from supplementary tables. Genes are given as human symbols even where the study used another organism, and not in the table's order.

Column: ijms-24-07165.nxml--Node2
Caption: matrix organization, IGF regulation, Alzheimer’s disease KEGG pathway or have a link to APP (**Table 5**)  Regulated secreted proteins (peptide-level data). Summary of functional pathway analysis using the STRING database of differentially secreted regulated proteins, with a known interaction with APP or with the following Gene Ontology terms; neuron projection, synapse, myelin sheath, actin cytoskeleton, IGF regulation (Reactome: mmu 381426), extracellular matrix organization or Alzheimer’s Disease. A. Down-regulated, B. Up-regulated. Abbreviation: FC, fold change. The indicates the protein was classified to be in that categorySymbolCDH13GDI2DPYSL3QSOX1CSSERPINC1EPHA4CKBPSMB3RPL10AANXA5CKMCALUENPP5PGK1AGRNRPS27AASRGL1PSMB5HSPA4LGOT2(B) Up-regulatedSPARCPDIA3AKR1A1ITIH2CST3GNAO1SPTAN1CALM3PEBP1DBN1PSMB7TPM1S100A6PAWRACTN1COL5A2HSP90B1RPL14PSMD3COTL1SCRN1TPM4ADD1LDHBMARCKSPSMD6BMP1ATP1A1NESGALCSPARCL1FN1HNRNPA2BPSMB1RPSAHSPD1NRD1SERPINH1TUBB2ACTSDAPPRPL10P4HBALDOCCFL1
Genes (14): ADAM9, BIN1, CAV1, DBN1, ERC1, FUS, GSK3B, KLC1, NFIB, PSEN2, SNX17, SNX27, SOD1, STUB1

Column: ijms-24-07165.nxml--A_Up-Regulated
Genes (104): ADAM9, ADD1, ADNP, AP3B1, ARHGAP39, ARL6IP5, ATP5F1D, ATP6V1B2, BIN1, BRK1, CAV1, CDC42, CKB, CLTA, COPG2, COX5B, COX6B1, COX7A2, CYC1, DARS1, DBN1, DCTN2, DDAH2, DMD, ELAVL1, ENAH, EPB41, ERC1, FARP1, FNTA, FUS, GLRX5, GLS, GPC4, HNRNPA2B1, HNRNPC, HYPK, ITGB5, ITSN1, KLC1, KPNA2, LAMC1, LIMA1, MAP2K1, MCM3, MDH2, MPP1, MT-ND4, MTPN, MYL6, MYO1E, NDRG2, NDUFB9, NDUFS2, NDUFS8, NDUFV1, NEDD1, NEFM, NEK9, NEXN, NFIB, NPM3, NPTN, PCNA, PHB2, PLEKHA7, PPP2CA, PRC1, PRKAA1, PSEN2, PSMD2, PSMD3, PSMD4, RIF1, RPL17, RPL18A, RPL26, RPL29, RPLP2, RPS19, RPS6KA1, RPS7, SEPTIN11, SEPTIN2, SH3GLB1, SLC25A4, SNX17, SNX27, SOD1, SRI, STK39, STOML2, STUB1, TACC3, TBCA, TBCEL, TMOD3, TPM4, TUFM, TWF1, WASL, WDR1, XRN1, YWHAH

Column: ijms-24-07165.nxml--A_Down-Regulated
Genes (65): ACTN1, ADD1, AGRN, AKR1A1, ALDOC, ANXA5, APP, ASRGL1, ATP1A1, BMP1, CALM3, CALU, CDH13, CFL1, CKB, CKM, COL5A2, COTL1, CS, CST3, CTSD, DBN1, DPYSL3, ENPP5, EPHA4, FN1, GALC, GDI2, GNAO1, GOT2, HSP90B1, HSPA4L, HSPD1, ITIH2, LDHB, MARCKS, NES, NRDC, P4HB, PAWR, PDIA3, PEBP1, PGK1, PSMB1, PSMB3, PSMB5, PSMB7, PSMD3, PSMD6, QSOX1, RPL10, RPL10A, RPL14, RPS27A, RPSA, S100A6, SCRN1, SERPINC1, SERPINH1, SPARC, SPARCL1, SPTAN1, TPM1, TPM4, TUBB2A
